Gene lists read by software from the paper's tables and supplementary files (Rummagene). Names were converted to human gene symbols, whatever the organism studied; row order is not kept.

Genes (435): SSR3, SERP1, PNP, FOS, KIF1B, CREB3L2, LGI4, DNAJB11, CRELD1, IST1, CEBPB, UAP1, SYT11, CACNA1D, SLC35B1, BDH2, PMAIP1, MSTO1, TOMM40L, HYOU1, NIBAN1, FICD, SRGAP3, TUBA1A, SEL1L, LAMA4, MAP1LC3B, SARS1, RTP1, ATP8B3, MID1IP1, CNPY4, TMEM39A, SHMT2, ALDH1L2, CAP1, GAP43, C20orf96, FAM227A, STARD4, ARID3A, P4HB, ALG5, INA, ACTB, ASPH, GPR137B, PRRC2C, MAP1A, ATP6V1A, NRXN3, TMEM50B, ATG7, EIF4EBP1, GARS1, ENDOD1, SEC61A1, AKAP6, TMED10, EIF2AK3, KLF10, THYN1, LPAR1, UBAP2L, PHGDH, TXNDC11, CDK2AP2, KCTD16, PDE2A, MAPT, VWA5A, MGAT5, ROBO1, PROM1, PMP2, COL12A1, TAS2R4, CAPZB, JPT1, ASXL3, JUNB, JDP2, MTFR1, NDRG3, LCN9, PPP2R2B, DERL2, RUFY3, NES, MANF, B3GALT5, DOCK2, AFAP1L2, RTN4, STMN4, AKNA, HK2, SPTBN1, E2F3, GPR27, GSPT2, JUN, NPAP1, CREB3L1, KLHDC4, MTHFD2, MAGT1, PCYOX1, MFAP3L, GAD1, DIP2B, CYB561A3, ANAPC16, TSPYL1, SND1, SLC6A5, TMEM169, PGM2L1, TANC2, SYVN1, GRAMD1C, DCLRE1C, SSH2, MCFD2, DNAJC6, TMEM268, CFAP61, TNS1, YBX3, ST3GAL6, FAM107A, PBK, HIVEP2, PSAT1, GRM5, UNC5B, BLTP3A, XPOT, NUCB2, DSC2, ACLY, PDIA3, KMT2A, YWHAE, ANK2, RMND5A, APLP2, HSPA5, SIL1, NTAN1, PYCR1, HNRNPM, ASS1, SLC7A5, SLC6A9, CKAP2L, SLC38A1, HEY1, DMGDH, KLHDC7B, DOCK10, AKR1C1, DCAF5, PLPP5, HKDC1, DCX, DNAJC10, BCORL1, MAPRE2, LAMB1, NPL, FRY, ANP32B, SLC7A11, RAB31, GPC6, ATF5, CNTNAP3B, C3orf52, SECISBP2, CRACD, PCK2, SLC7A1, VEGFA, KCTD15, CLIC4, WIPI1, PDGFRA, SLC1A5, NAP1L4, NAP1L3, PKD2, FADS1, SGPL1, STT3A, NEMP2, AARS1, PAFAH1B2, KMT2E, ATP2A2, JAK1, TARS1, TRAM1, MAP6, SNTB1, VLDLR, ERAP1, TXN, DDIT4, SLC25A26, COXFA4, HSPA9, TNFAIP3, KIFAP3, MAGEE1, SCN2A, CTH, UBE2J1, IQCN, YWHAH, JRKL, NAV1, H2AJ, SDF2L1, SMAP2, EIF1, XBP1, TRIM2, SPCS3, BCAT1, UBR4, GTF2E1, BEND6, MFAP1, DERL3, PDIA6, RAB40AL, SEC11C, SETX, PAPSS1, LGI2, SPTAN1, OSTC, NWD2, RPN1, STXBP1, TRIB3, SESN2, FLRT2, PGM3, TMED2, CYBRD1, MINDY1, IARS1, SEC24D, SELENOK, GADD45B, YWHAB, SLC7A3, SPATA17, MLLT11, HSPA12A, ASNS, MORC4, UGDH, MARS1, PLA2G3, SCD, HSPA4, KIAA0930, SLC33A1, EIF2S3, NPC2, RND2, GXYLT2, TCAF1, CARS1, STEAP3, SLC8B1, CHD8, UGP2, DNAJB9, CALR, SLC39A14, WARS1, L3MBTL3, AK7, CGN, DCLK1, TSNARE1, EPB41L1, ANK3, PTGER2, SLC1A4, TBL2, MAP1B, GRB2, P4HA1, SSR1, ADD2, GRM7, HNRNPH2, NUDT4, SURF4, XPR1, ZKSCAN1, ENC1, ECM2, NEFM, MYORG, MTSS1, KLHL13, EPRS1, AKAP13, ERC1, DNHD1, DBI, BTN3A1, CRTAP, VGLL3, CRELD2, CA2, PNMA6A, MLEC, ADAM19, TMED5, DAAM1, CTNNA2, PIK3R3, HSP90B1, PLEKHB2, ERO1B, RGL1, SRRM4, MAP2K5, CAPN5, IRGQ, LAMA2, CBS, TRIM66, INPP5B, FABP7, CDC42, TAL1, ULBP1, TSEN15, ACHE, ERO1A, YWHAQ, UGGT1, PCDHB8, RIPOR2, KDM5B, PABPC1, LARS1, PTGDS, OGT, DLEC1, SERPINI1, SOX21, GAD2, TNIK, MAP2, DIPK1A, ERVK3-1, AHNAK2, DNAJC3, DIO3, RCN1, KIF5C, ANKRD17, PPIB, SERPINE2, SAMHD1, GFOD2, CYRIA, MYDGF, AKR1B1, DPYSL3, CERS6, FAM168A, ADRA1A, TPP2, MTHFD1L, DACT3, TUBB2A, COLGALT2, HSF2BP, PSPH, CEBPG, FNDC3B, FGD6, MIMS2, CDC42BPA, CLPTM1L, GNG2, HERPUD1, ZMYND8, ATP6V1G2, DNAH11, FOXD3, RAB3B, EIF2S2, HEXIM1, LAMA1, RAB6B, EDEM1, TBL1X, SELENOS, GFAP, SLC32A1, TPM4, KIRREL1, DDR2, YARS1, UBE2H, CHAC1, CORO1C, PDIA4, SCUBE3, SGCG, NMNAT2, DDIT3, NPC1, HDAC1, DYNC1H1, ATL1, SLC3A2, YWHAG, TLN2, ADM2, CANX, CALM1, NBEAL2, DPYSL2
Column: NIHMS1537448-supplement-SI_dataset_1.xlsx-CRISPRa_TSNAREvsCTRL-FDR10-ensembl
Caption: conducted RNA-seq of 21-day NGN2-excitatory neurons with SNAP91 and TSNARE1 CRISPRa/i (Supplementary Fig. 3A–D, **Supplementary Dataset 1**)

Genes (438): TRIB3, DPYSL2, XPOT, ROBO1, ATP6V1A, MCFD2, MFAP3L, DNAJC6, DCLRE1C, PDIA6, HSPA9, TANC2, SDF2L1, ST3GAL6, ENC1, SURF4, AHNAK2, SLC6A9, CHD8, SIL1, NUCB2, ACLY, ATF5, ENDOD1, SOX21, KIRREL1, XPR1, CYRIA, ADRA1A, PDIA4, CERS6, SPTAN1, ADM2, EIF2S3, TLN2, CRELD1, EIF4EBP1, NEFM, AKR1B1, DNAJC10, SEL1L, CTH, RIPOR2, GRAMD1C, YWHAH, STARD4, PDGFRA, SCN2A, PLA2G3, PAPSS1, CREB3L1, EDEM1, ATL1, ZNRF3, NAP1L4, SLC7A11, CACNA1D, TXN, NPC1, SRRM4, GPR27, EPB41L1, DSC2, PLEKHB2, PBK, NTAN1, KIF1B, HSPA12A, DDIT3, JUN, GSPT2, IQCN, LARS1, TUBB2A, PDE2A, GRB2, SECISBP2, YWHAQ, CALM1, TSPYL1, RUFY3, CRTAP, DCLK1, DERL2, COLGALT2, RMND5A, WIPI1, DAAM1, PPP2R2B, KCTD16, PDIA3, ERVK3-1, MLLT11, DYNC1H1, NEMP2, DCX, SERP1, GADD45B, TMEM268, NPAP1, WARS1, TBL1X, SGCG, MID1IP1, EIF2AK3, STT3A, DERL3, CDK2AP2, FAM227A, JUNB, YWHAE, SESN2, SLC39A14, DCAF5, ATP6V1G2, KLHDC7B, ZMYND8, DNAJB9, DDIT4, SSR1, SCUBE3, SLC7A1, DDR2, DLEC1, JDP2, HSPA4, CDC42BPA, AKNA, ACHE, CREB3L2, E2F3, HIVEP2, RPN1, KLHDC4, DOCK2, TMED5, CAPN5, THYN1, PCK2, ATG7, PLPP5, PPIB, HYOU1, PHGDH, MAP2K5, GRM7, LAMA2, CAPZB, CNPY4, SETX, UGDH, TRAM1, SEC11C, UGGT1, TSEN15, TNFAIP3, MAPT, DYNLL2, IST1, PGM3, DNAH11, VEGFA, PSAT1, PNP, SERPINE2, PGM2L1, FAM168A, SEC24D, YARS1, AARS1, GAD1, FICD, GXYLT2, GNG2, JPT1, HKDC1, NWD2, YWHAB, GPR137B, DPYSL3, NUDT4, KLHL13, GFOD2, NAV1, GRM5, JRKL, TXNIP, CRELD2, SSR3, SLC6A5, PAFAH1B2, CGN, TNS1, STEAP3, FNDC3B, NDRG3, FOXD3, BDH2, SCD, GPC6, PKD2, AKAP6, ASPH, MAGT1, NBEAL2, CFAP61, PIK3R3, ALG5, NMNAT2, KCTD15, HERPUD1, SNTB1, GFAP, ADD2, MAP2, ZNF33B, FRY, CDC42, ATP2A2, UAP1, ERAP1, DNAJB11, EIF1, ASNS, OSTC, MAP6, EIF2S2, SRGAP3, ALDH1L2, PMAIP1, DNHD1, LGI2, DBI, PMP2, TUBA1A, ERC1, SLC35B1, CAP1, AKR1C1, SEC61A1, ERO1A, H2AJ, UGP2, CBS, EPPK1, CNTNAP3B, MYORG, RTN4, SELENOK, FAM107A, PTGDS, SHMT2, PROM1, SYT11, GTF2E1, OGT, RGL1, HSP90B1, UBE2H, MAP1B, STXBP1, MFAP1, XBP1, KDM5B, MTSS1, ASXL3, SLC7A5, KMT2E, MYDGF, ACTB, CLIC4, MINDY1, DNAJC3, SLC38A1, INA, VWA5A, BEND6, KIAA0930, SLC7A3, C3orf52, COL12A1, SND1, TMED2, CORO1C, SMAP2, HEXIM1, VGLL3, MTHFD1L, NIBAN1, MANF, C20orf96, LAMB1, APLP2, CRACD, TOMM40L, KLF10, SGPL1, CA2, RTP1, DOCK10, UBR4, BLTP3A, LGI4, PTGER2, PABPC1, MIMS2, ANKRD17, DIPK1A, GAD2, CEBPG, CEBPB, YWHAG, TMEM39A, PYCR1, SLC25A26, RAB3B, HSF2BP, TAL1, SPTBN1, ASS1, SLC1A4, FABP7, PRRC2C, MSTO1, ANK2, AFAP1L2, COXFA4, LAMA4, SAMHD1, CTNNA2, UBAP2L, YBX3, ERO1B, TAS2R4, P4HA1, TMEM169, NES, SLC8B1, UNC5B, SLC32A1, FADS1, HSPA5, TRIM66, KIF5C, SYVN1, ANP32B, LCN9, CALR, ANK3, SSH2, SLC1A5, VLDLR, ADAM19, HDAC1, EPRS1, CLPTM1L, LPAR1, L3MBTL3, ATP8B3, SELENOS, MAP1A, IRGQ, HK2, FGD6, RAB40AL, MAPRE2, HNRNPM, SLC3A2, MTFR1, SPCS3, PNMA6A, CYB561A3, TNIK, SERPINI1, INPP5B, GAP43, STMN4, SPATA17, CHAC1, MLEC, NRXN3, MAP1LC3B, CYBRD1, P4HB, KMT2A, FLRT2, TBL2, AKAP13, PCYOX1, CKAP2L, TCAF1, TSNARE1, RAB6B, TMED10, IARS1, KIFAP3, CARS1, HEY1, DIO3, NEFL, RCN1, JAK1, PSPH, NPL, BCORL1, ARID3A, ECM2, AK7, B3GALT5, TRIM2, DACT3, MAGEE1, NPC2, MGAT5, TXNDC11, TPP2, NAP1L3, UBE2J1, ULBP1, CANX, DMGDH, ZKSCAN1, MTHFD2, HNRNPH2, RAB31, LAMA1, MORC4, BTN3A1, TARS1, RND2, TPM4, SLC33A1, DIP2B, ANAPC16, TMEM50B, FOS, BCAT1, PCDHB8
Column: NIHMS1537448-supplement-SI_dataset_1.xlsx-CRISPRa_TSNAREvsCTRL-FDR10-Gene_name
Caption: conducted RNA-seq of 21-day NGN2-excitatory neurons with SNAP91 and TSNARE1 CRISPRa/i (Supplementary Fig. 3A–D, **Supplementary Dataset 1**)

Genes (157): PDK1, ASNS, HPCAL4, ASS1, HSPA5, STC2, CANX, CREB3L1, CHAC1, NAV1, SLC7A3, CHD7, ATP2A2, SCD, UBE2J1, NUDT4, CRELD1, BTN3A1, OSTC, SESN2, GARS1, RPN1, SLC1A5, PRRC2C, DDIT4, CBS, VLDLR, GNL3, JUNB, DNAJB9, HSP90B1, TAL1, EIF4EBP1, CFAP61, ALDH1L2, JDP2, ZMYND8, SLC38A1, GPR27, AKNA, CLCN3, SLC39A14, UGGT1, CHRNB1, PDIA6, MLEC, PTMA, MFAP3L, YARS1, MTHFD2, DNAJB11, CASP6, ENG, DDR2, CEBPB, SIAH2, SDF2L1, STT3A, SLC33A1, MAP1B, HK2, HERPUD1, DNAJC3, SLC7A5, KCTD15, RPS6KA2, EDARADD, ATF5, PHGDH, ULBP1, XPOT, UGP2, WARS1, SEL1L, NPL, BNIP3L, CORO1C, TARS1, TMED10, DDIT3, PDXK, SARS1, CREB3L2, HSPA9, P4HB, IARS1, CA2, KDM5B, PSAT1, LAMA4, SCML4, CRELD2, ATP6V0A1, TMEM50B, DERL2, EIF1, PPIB, SSH2, MGAT2, RPL21, BEND6, CERS6, ADRA1A, NUCB2, SERPINE2, KCTD16, AARS1, HYOU1, RAB3B, PCK2, SLC1A4, PYCR1, MANF, HLF, FICD, PDIA3, XBP1, TMEM18, RMND5A, IQCN, NEK1, SLC7A11, EDEM1, P4HA1, SAMD3, UTP3, CLIC4, GRPEL2, SLC3A2, RIMS3, KCNJ16, SEC11C, CARS1, CACNA1D, PSPH, COLGALT2, STMN4, PABPC1, VEGFA, TRIM66, RTP1, DECR1, AKAP13, ERO1B, PDIA4, CALR, MARS1, FADS1, SLC7A1, CEBPG, EPRS1, EIF2S2, TRIB3, SHMT2, MTHFD1L, GRAMD1C, KLF10
Column: NIHMS1537448-supplement-SI_dataset_1.xlsx-CRISPRa_CLCN3vsCTRL-FDR10-ensembl
Caption: conducted RNA-seq of 21-day NGN2-excitatory neurons with SNAP91 and TSNARE1 CRISPRa/i (Supplementary Fig. 3A–D, **Supplementary Dataset 1**)

Genes (156): BEND6, SEC11C, UTP3, CEBPB, PHGDH, P4HB, EDARADD, MANF, DNAJC3, HERPUD1, SLC1A5, STC2, HYOU1, MGAT2, STT3A, EPRS1, DECR1, CANX, DERL2, KLF10, HLF, GRAMD1C, FICD, ATF5, RPS6KA2, BNIP3L, OSTC, TAL1, UGP2, ENG, PDXK, KCNJ16, ERO1B, XPOT, CRELD1, KCTD16, ATP6V0A1, AKAP13, TMEM50B, SLC7A5, RIMS3, PDIA4, EIF4EBP1, EIF2S2, ZNRF3, CA2, ATP2A2, NUDT4, JUNB, ADRA1A, SEL1L, PCK2, DDIT3, BTN3A1, TARS1, CALR, CREB3L1, CACNA1D, SERPINE2, PDIA3, HSPA5, MAP1B, SLC3A2, RPL21, SLC38A1, STMN4, P4HA1, CERS6, UBE2J1, HK2, HPCAL4, PSAT1, TMEM18, PYCR1, CLIC4, SLC7A11, CHRNB1, IARS1, PDK1, NAV1, TMED10, ZMYND8, SHMT2, DNAJB9, VLDLR, TRIM66, MLEC, SAMD3, JDP2, ASNS, NUCB2, FADS1, SLC7A3, NEK1, RTP1, SLC39A14, MTHFD1L, ULBP1, DDIT4, CBS, SIAH2, ALDH1L2, PABPC1, SLC33A1, CRELD2, PDIA6, PTMA, RPN1, GPR27, CHAC1, CORO1C, CFAP61, HSP90B1, AARS1, CEBPG, MTHFD2, DNAJB11, DDR2, CARS1, TXNIP, MFAP3L, AKNA, LAMA4, SCML4, SLC7A1, GNL3, EDEM1, PSPH, SDF2L1, CREB3L2, ASS1, SCD, IQCN, CLCN3, TRIB3, UGGT1, NPL, SESN2, GRPEL2, RMND5A, WARS1, VEGFA, KCTD15, CHD7, KDM5B, CASP6, PPIB, PRRC2C, HSPA9, YARS1, RAB3B, XBP1, SLC1A4, COLGALT2, EIF1, SSH2
Column: NIHMS1537448-supplement-SI_dataset_1.xlsx-CRISPRa_CLCN3vsCTRL-FDR10-Gene_name
Caption: conducted RNA-seq of 21-day NGN2-excitatory neurons with SNAP91 and TSNARE1 CRISPRa/i (Supplementary Fig. 3A–D, **Supplementary Dataset 1**)

Genes (1649): CBX1, RNF175, SOCS1, CERS6, GRPEL2, DCTN1, KIAA0513, SHC3, TMTC2, PAK5, PGM3, SLC7A1, AKAP1, TOMM40L, EEF1A1, EPB41L4A, UBE2O, TUBB, HECTD4, HDAC9, TIMMDC1, ATL1, USP3, SLC6A5, ACOT13, EIF4B, TMEM39A, YKT6, DNAJB9, DMGDH, CLASP1, GCNT1, SARAF, YWHAE, TMEM50B, CSRNP2, CNN2, TMEM163, CLTC, NDRG4, G3BP2, ZNF674, MGAT5, EML4, ESRRB, ULBP2, PTGDS, CIMAP3, KDM5C, KIAA1549L, MID1IP1, ACTN1, AOAH, SERPINE2, WARS1, GSS, BCL9, RTN4, SLC39A14, PSPC1, VWA3A, ATXN2L, CACNG5, SGSM3, RPS23, ZBTB37, TSPAN13, PRRG3, FANCB, PGM2L1, CEBPG, FDX1, MAN2A1, CLXN, SH3BGRL3, EFTUD2, AAGAB, DDAH1, NPEPPS, MYT1, MKX, ABCA7, PPP1R8, TMEM18, CHST2, VAT1, RIPOR2, TMPRSS7, RAMACL, BBS4, EIF4EBP1, TGFB2, MAGT1, LPIN2, DNM3, YBX2, ITPRIPL2, E2F1, ARHGEF25, MAPRE1, DCX, UBE2N, SLC4A8, BID, SIGLEC1, DAB2, THSD4, UQCR10, CAMKK2, PPIL1, HDAC1, PDK1, MECP2, MDC1, RPSA, RABGAP1, HSPA12A, ERVK3-1, CORO1C, AK7, TANC2, ERO1A, SLC25A26, TUBB4A, IL13RA2, HADHA, CAPZB, SDAD1, SIAH2, THBS3, INHBA, ABL2, ADRA1A, SPAG17, FAT1, DCUN1D3, ADD1, FUNDC1, ZNF395, YARS1, NCOA7, AIFM3, FBXO25, ABCA6, FAM131B, SH3GL3, MTA2, DECR2, PSMC2, OGT, PIK3R3, UBA1, SMAD9, LGI2, DEPP1, ASPHD1, MEAK7, CIBAR2, NDUFA2, TMEM59L, GPR12, PTMA, ATP8B3, LYZ, RYK, PCDHAC1, KITLG, SMCO2, CHD8, CLP1, STARD7, HIVEP2, JUN, C11orf87, MTARC1, MTTP, CALM3, UBQLN2, TMED8, PRRT2, MANF, ZNF232, NUDT16, SERTM1, CCDC51, UBE2Z, ANTXR1, RPL7L1, HKDC1, CRELD2, DOCK9, CYB5R5, PBK, FOXJ1, NFASC, NEDD4L, CDON, PKP2, NTAN1, CALM1, YWHAG, CRMP1, H3-3A, NKIRAS1, PYCR1, EXOC4, PLA2G3, HSBP1, MCC, USP16, TMEM41B, C1QL4, BTG2, ATP5PF, EIF1, ST6GAL2, LPAR1, MMP15, TRAPPC1, MYORG, HDAC5, YWHAQ, GNG3, RAB6A, PFKP, NMNAT2, RIPK4, RPL21, XKR7, BCL11A, MTHFD2, UBAP2L, CNTNAP3B, PKD2, RNASEH2B, UBC, CD44, STC2, PROM1, EID3, MCFD2, MPHOSPH8, ACTA2, RPL6, SSR3, GOLGA8A, CDK5, SVIP, GAD1, GTF2E1, FAM204A, CEP192, RSAD1, ATP6V1A, FOXD3, KAT7, SCRN1, ARL1, PLEKHA6, TCEA1, XBP1, RGS7, DRC1, YWHAH, DLEC1, WDR86, CBL, FSTL4, CDC42BPA, NEK2, AREL1, ARID3A, CFAP144, KANK4, CTR9, SLC30A10, UBE2H, HAX1, PDGFA, DLG2, LCOR, SLC18A1, TMEFF2, GSK3B, IQCN, MASP1, ARF3, ZSCAN30, PCDH10, PLPP6, ADRA2A, PDZD7, OPCML, SAMD3, THG1L, MLEC, PCBP2, MAFB, FAF2, ADORA1, S100B, FKBP2, ZNF544, DUSP1, PLPP5, IARS1, SLC24A3, PRR18, CACNA1G, LDHD, ATP2B3, IGFN1, PLCB1, POU6F1, PLEKHB2, LIMA1, CDK2AP2, KCNJ16, ENC1, RMND5A, SEPTIN7, VAMP1, CA2, LASP1, GALNT10, NCBP3, MAGEF1, CCT7, NOL4L, RIT2, GADD45B, NFKB1, PCYOX1, GPLD1, SEC11C, GPR158, PTGER2, MEGF8, FJX1, ARMCX2, TMED5, KPNB1, KCNA3, NSG1, FMN1, SRD5A3, SPEN, TRAFD1, SMARCC2, EBF2, ASXL3, ENTPD4, HSDL1, COPS4, SAMHD1, LRRC17, USP13, NEFM, CCNA2, PLAT, SSH1, SAMD5, HERC1, SCN2A, OCRL, RAVER2, FAM9A, CLCN4, NXPH2, NEK6, CXXC4, RASGEF1B, MAP2, WDTC1, BPGM, ASS1, PAFAH1B2, ESYT1, DOCK10, COL12A1, PCDH11Y, CBLB, GABPB1, SIK3, ACAP3, RNF103, ENDOD1, STOX1, AKAP13, DNAJC6, E2F3, FBL, UNC79, TPPP, SEMA3E, NCOA3, EIF3L, SLC8B1, GPRIN2, CHD4, USH2A, TLR10, KMT5A, AKR1B1, PAK3, LRRC2, CRYBG3, RUFY3, AKAP19, WWC2, MAP1B, SESN2, DLK1, ATP6V1G2, SELENOK, AGBL4, TUBA1A, TMEM192, NR3C1, LETM2, RPS6, HDDC3, NSF, TMEM215, ZNF467, CTTNBP2NL, RAB3B, ADAMTS19, TXN, HAS2, CFAP126, RPS7, TAF1D, MYDGF, KLC1, UGDH, NPAS3, VMP1, TRAPPC3, TMEM81, RPS11, ACAD8, TMED10, HSPB8, NDUFS5, EXPH5, UGP2, C1QL3, NBR1, ATP6V1E1, EIF3H, KCTD10, ALG2, KLHL13, CBS, TUBB2B, SLC9A6, MYLK4, KANK1, ACTR10, OSBPL1A, CREB3L1, SLC7A2, BNIP3, SLC27A2, AP2M1, UAP1, GUCY1A2, NIPAL3, ATP6V1H, COL15A1, SMOC1, ATP2B4, FCHSD1, IMPDH2, POLR3GL, DDIAS, TARS1, PDXK, TLCD1, FBXO32, PBX3, NCOA2, DNAH9, LRP2, GPR27, ZMYM3, ERRFI1, MYO16, CAB39L, CPE, ARMCX3, SERPINI2, LHX4, B3GAT2, RHOQ, SH3BP5, ZNF462, RCN1, HIC2, CNNM1, RGS7BP, RUBCN, XPR1, TSC1, UTP3, STXBP1, SEC24D, DDX17, SCD, DERL2, TMEM14A, GSTM2, CD200, EIF3E, PLA2G4A, FUS, TMOD1, PMAIP1, MTMR3, IGF2, CHPT1, KLF8, LRRN2, SGPL1, HYOU1, SUSD1, OGDHL, KISS1R, MYBPC1, SSH2, ANKFY1, AHCYL1, ERAP1, DPYD, NRBP2, IKZF4, EIF3F, RIMS3, EIF2S2, MUC1, FAM222B, LGSN, SLC7A3, SPTBN1, HK1, SND1, NELL1, PCMT1, EML5, TDG, GPR162, PXDN, CPEB2, XRCC5, DCTPP1, RPS25, AXL, COMMD4, EPRS1, POU4F2, FARP1, EPC1, ZSWIM5, RPL7, ADAM19, IPO7, PNPLA1, CA12, SHF, SYP, ASIC4, KLHL35, SLC4A10, SLC7A5, CAMK1D, NEMP2, CHTF8, SYN1, FYRD1, SYNJ1, NLRP1, SHMT2, GYPC, LYN, TBC1D9, CYB5D2, PNP, UNC5B, MAPRE2, HERPUD1, DNAJC12, SYT11, NDRG2, TUBA1B, NRG1, B3GALT5, SDF2L1, CABP1, ULBP1, ATP1B2, SHISA6, RTF1, NPC2, RIDA, GPC6, GREB1L, MCUR1, PCK2, TNFAIP1, RAPGEF3, SEC61A1, NTM, DDIT4, GLYR1, CDKN1B, SUPT5H, CORO6, RIMBP2, PHACTR1, ALDH7A1, CPT1A, ESPN, QPRT, TTLL11, ZKSCAN1, SLC39A12, SLC35B1, MAGED1, MAP3K12, RSL24D1, GNPTAB, ADCYAP1, LAMA1, CLIC5, FGD6, SNTB1, CCNI, PCYT1B, C20orf96, CNP, PWWP3A, PPP1R21, CCNB1IP1, RAG1, RAB39B, UBR4, ZNF576, CYBRD1, GRM5, TMEM44, TRIM9, CKAP2L, SBF2, NDUFA6, TRMT9B, LGI4, KRABD2, AKAP6, CHMP4B, SLC32A1, CDKN2C, AHNAK2, GNPDA1, NALF1, ACTB, PDIA3, CUBN, CTDSP1, PHF23, TMEM268, IPO9, RBP4, ZNF281, EDEM1, SLC25A4, KCNB2, ATF5, COXFA4, MET, WRN, EIF5, MINDY1, PSPH, DIO3, FCRLB, DYNLL1, SF3B1, KIT, CCNY, COL7A1, TUNAR, EWSR1, CDH18, EFNA1, PSAT1, EHD3, ANP32B, CSNK2A1, NEUROG2, MRPL34, TARS3, SUCO, DOCK2, DIDO1, BCAT1, NOP53, FHL2, FAM124A, MAL2, OAZ2, DCAF5, ATXN7L3B, ZRANB1, IK, GBF1, CACNG2, YWHAB, TMEM231, IGFBP5, SON, RAI14, SURF4, FADS1, GABRG3, CADM1, GABARAPL2, RHOB, PLGLB1, MAN1C1, ACTR2, NRXN3, ACTR1A, ACLY, CCND2, CDKL1, FTO, ADCY8, CFAP418, HMGB2, BEX1, ATP5IF1, CPM, MNX1, PAG1, MARS1, ADIPOR2, TBC1D30, TPP2, DLC1, GNG11, ACSL4, NIBAN1, NSUN7, FOSL1, CPXM2, CREB5, DKC1, YTHDC1, PAPSS1, LSM11, REXO2, COL2A1, CACNA2D3, NDUFS2, ESRRG, CALR, BAG5, CCNB3, SEMA4G, PRIM1, PRKCG, SOX1, TUBE1, PAQR5, MARCHF4, ENPP3, LAMA2, SKAP2, CLIP1, PGM5, KMT2E, ANO4, GNL1, GDPD5, KCTD16, CYRIA, KDM5B, ZFP36, GRK5, JUP, VCAN, CACNA1A, CNTNAP3, SLC12A5, TCTA, PDE1C, ACVR1B, NRP1, MAP1LC3B, ID4, N4BP2, GRAMD1C, PDLIM7, DUSP8, SRRM3, CIAPIN1, JDP2, SETX, ARHGAP17, KCTD15, SPP1, NR2F1, SART3, ALDH5A1, DACT3, RLIM, WDR25, PPP1R15B, LGALS8, NEBL, GNG2, NUDT2, ROBO1, TRIM66, SOX5, EXOSC6, GAP43, SEMA4D, LCN9, FBXO2, CANX, BTN3A1, APLP2, HARS2, TPBG, FAM194C, LINGO1, PDE4C, STARD4, ATXN1, CRABP2, ERP44, DISP3, TP53INP2, CRHR1, NARF, NEUROD2, SLC33A1, PSMD1, RND2, DHX9, HSPA4, MRPL3, DAAM1, DNAH2, TRAM1, MAP2K5, MARCKSL1, ALDH1L2, RCBTB2, P4HA1, RGMB, MAPT, ADCY6, UBL5, ATF7IP2, IGSF5, NES, KNL1, CFAP90, C14orf132, RASD2, SARS1, TAL1, TMTC1, ASNS, H2AJ, DLG3, NPR3, PARP1, JUNB, DCAF8, FABP5, COX6C, MATR3, SH2D3C, TOX4, STRIP2, PRKN, WIPI1, TTN, GART, ANK2, CKS1B, ZFP36L2, RPL10, ANK3, ERN1, EDARADD, ANKRD13A, PANK1, AK4, ARHGEF28, RPS27A, UBE2G1, PABPC1, EGLN1, LIN28A, PTPN21, RAD23B, MSRA, TBL2, SRRT, SEC14L1, CEP112, PRDX1, AFF2, SLC15A2, RPL14, EIF2S3, TP53I3, ATP6V1G1, CAPN5, CACNA1I, COX7C, LAPTM4B, NFATC3, GTF2H5, EPCIP, BNIP3L, SLC22A4, HNRNPM, SLC25A13, ZCCHC17, XYLB, ATP2A2, FAM227A, COLGALT2, PTDSS1, ABCD4, TXNDC12, GNAI1, TMED2, RAB11A, ATP6V0A1, ALG5, SALL2, DPY19L2, TBL1X, DNAJB11, LYPD6B, PDIA4, UBE2R2, DGKG, NRSN2, NIPAL2, JPT1, KIF5A, BEND6, RPS6KA2, PEBP1, SCRG1, MYL6, DNHD1, B4GALT5, CHAC1, RPN1, TNIP1, DBI, ZDHHC3, STX1A, TF, ZFYVE9, POLR3A, GABRR1, PMP2, GTF2IRD2, NDUFB6, RGL1, CENPI, RYR2, DPYSL3, BACE2, MSL1, DIS3L, PLAC8L1, DCLK1, DYNLL2, NAPB, LRG1, LRRN4, HPCAL4, PRR14L, RAB31, PDGFRA, ATP5F1B, PKP4, SV2B, ZNF609, BCL11B, KIAA1549, ANO1, CABLES1, VASH1, PHGDH, ARC, MAPRE3, EIF2A, RPRM, RTL5, DCLRE1C, DIPK1A, CXXC5, CSRNP1, FGFBP3, NFE2L1, PRKACA, DNAJC25, NISCH, KCNG1, USP1, DBF4, IP6K2, SLC7A11, CADPS, ZMYND8, CRACD, TMEM200A, SRRM2, HSP90B1, SLC1A5, COL5A2, CNTNAP2, NARS1, UGGT1, MAPK12, TMEM86A, ICOSLG, EME2, GARS1, TGFB1, MORC4, APC, SRP14, KPNA6, PXDC1, LARP1, PRICKLE2, RDH10, TAS2R4, CILK1, BAZ2A, MAGEE1, IFIT2, USP31, ZFYVE1, GLDN, PFKM, SLC44A2, ARPP21, CCN3, PRRC2C, WDR47, KCND2, CIT, RIMKLB, SPCS2, UBE2J1, RPL30, ARPC3, KLF10, ERP29, IRGQ, SAFB, SPTAN1, MAPK11, ZFP69B, PAFAH1B1, SNCG, THRAP3, NAV1, MRFAP1, SNX9, PGGHG, CGN, RPS20, CEBPB, PNMA6A, SEMA3D, SECISBP2, LIF, CCDC184, BLTP3A, COG4, DNAJC21, NAP1L2, MTFR1, ONECUT2, POLR2B, MFAP3L, TNIK, GOLM1, FBXO21, ZCCHC7, RABL6, TRPM3, PBX2, CFAP61, RORC, TERF2IP, STT3B, SSR2, NBEAL2, MXI1, TP53BP1, B3GLCT, ZNF343, SIAE, DERL3, C14orf119, CLIC4, ADGRA3, PGM1, TLN2, HEY1, AMOT, DYNC1I2, PCDH1, DNAJC22, SRRM4, RNF180, DGKA, FLRT2, SYVN1, PPIL6, PRKCE, ARL15, JAK1, ASPH, VASP, MYH10, OGA, STK17B, ATP8B2, SELENOS, P4HB, ANKRD17, ODAD3, TNS1, CARMIL1, TUFT1, SV2A, RPLP0, LONRF3, SRRM1, STMN1, NSMAF, NPTN, FIGNL2, STAU2, ACADVL, GAD2, ACHE, PSMB2, RNASET2, NPM1, MTHFD1L, CD59, EDNRA, KDELR2, VGLL3, MFAP1, NUF2, TXNDC15, COX6A1, SFMBT2, DCTN5, EEF2, PRELID2, AMPD3, CREB3L2, CAP1, ZNRF2, ARPC1A, ONECUT1, SHISA2, ADM2, GAS7, PRKCB, CRTAP, SPATS2, BCORL1, EEF1D, PTPN13, MDN1, KMT2A, GTF2B, C2CD4C, EGR1, ECM2, L1CAM, TFPI2, NUDT4, THYN1, MIMS2, SLC35G1, LRRN1, ATP5MC1, LAMTOR4, LRRC37B, SPCS3, LONRF2, ELFN2, BAZ1B, TPST1, SETD3, PDE2A, DZIP3, BDH2, SOX6, TMA7, SH3PXD2A, CLCN3, AKR1C2, RTP1, C3orf52, NFYA, JAKMIP2, EI24, RPS15A, SULT4A1, FAM168A, CNPY4, CUX2, CRIM1, ST8SIA1, CRELD1, FAHD2B, RBP1, GXYLT2, IGBP1, JHY, MSH4, STEAP3, TCAF1, WDR1, DNAJC3, ITPKB, GPRASP2, TNC, NAP1L3, ENOPH1, SMAP2, LARS1, SNX25, LIG4, SGCG, OSTC, APBB2, SEC63, YTHDF2, CA11, P4HA2, LPCAT4, RIMS1, FOCAD, CNTN1, GRIN1, SFRP2, GABRB2, PNPO, MBOAT1, NR3C2, CDV3, PDCD4, ITSN1, PTPN1, PPIB, PAFAH2, JRKL, PRKX, AKNAD1, KIF26A, MAML3, SMURF1, PGPEP1, CXCL16, ADAMTS20, KIF1B, TMEM47, RPL22, BDNF, VPS51, KIRREL1, ATP5MF, PARM1, CHD7, ENO1, SVEP1, NGB, OTUB2, SLC29A1, SNAP91, BAHD1, CFL1, TUBB2A, UNC13C, NIPAL1, FRY, RCAN1, ATP5PD, PALLD, MADD, SPHKAP, RHOU, IDS, LRRN4CL, NFE2L2, ZNF34, HNRNPH2, SLC6A9, LTV1, CSRNP3, VCL, VPS53, VWA5A, LZTFL1, SCUBE3, TPM4, BICD2, RPL4, SYT7, DIP2B, DYNC1H1, URI1, SAP30, RTKN2, ZNF445, GPT2, MAP3K4, GRIN2A, DDIT3, GFOD2, AFAP1L2, ANKH, FAM13A, LIN28B, REPS2, CEACAM19, DYM, ZIC1, NADK2, XKR4, CACNA1D, NPAP1, PTPRE, POMK, HSPA5, PLEKHA7, ARPC5, GSPT2, SYT2, FOS, KDM1A, TRPM4, TMSB4X, HTATSF1, NKRF, CDH23, ERO1B, ATP1B1, GFAP, GLRA3, GALNTL6, TNKS, ANK1, FST, ARID1A, NFS1, TRIB3, SMIM10L2B, BCCIP, ANP32A, EPB41L1, MAP1A, DNAJC10, AKR1C1, KIFAP3, ST3GAL6, SLITRK5, COX7B, POLR2A, DNAJA1, LAMB1, NNMT, EP300, DDR2, RUSC1, ENOSF1, LIN7A, KIF14, TECTA, SSTR2, KLHL9, CCDC24, ARPC2, PEX13, C6orf118, SFXN3, HPCA, RPS3A, L3MBTL3, FOXN3, STAT3, PCDHB7, GNL3, C1QTNF3, SEL1L, TSEN15, DSCAML1, RBBP8, LRRC3B, STT3A, HLF, NAP1L4, CARS1, STMN4, RNF152, PSRC1, ANKS1B, SRRM5, ACAA1, KMT2C, GREB1, MFAP4, PRKCSH, CTNND1, TNFAIP3, GRB2, SLC3A2, FAM234B, CNR1, PKHD1L1, PCYOX1L, EXOSC8, RPP25, ERC1, TMEM169, LOX, IFIT1, BMP8B, CSDE1, SLC17A6, CASP6, NHSL3, ATP6V1B2, IER5L, MICU1, SERP1, APEX2, HUWE1, CLPTM1L, SYT1, OR1F1, SERPINB6, RBFOX1, SUPT16H, DPYSL2, PPIA, INTS9, THRB, TSR2, DCAF7, KLHL42, MAN1A2, PDIA6, HEXIM1, PPP2R2B, GRM7, EMILIN3, TSNARE1, AKNA, TTLL12, TRIM52, VEGFA, EIF2AK3, MTSS1, KCNMB4, KIF5C, NUCB2, CAPRIN1, RALBP1, TXNDC11, RORB, THEM4, MYO1D, XPOT, R3HDM2, TSPYL1, NOP10, CYB561A3, VPS16, EXTL3, ST8SIA3, NHSL2, TINCR, HK2, SLC1A4, NRDE2, CEP70, TRIM32, AARS1, SOX21, WDR44, HNRNPK, NDRG3, MCF2, NPC1, DDX1, VLDLR, ALDH8A1, PNMA2, KLHDC4, EXOSC10, LPP, HELZ2, STX3, NAA40, MMRN2, SERPINE1, RNF19A, FICD, PBX1, LIMK2, GLRA2, SLIT3, ZNF608, PACRG, LCMT1, BEX3, NPPC, NPL, TPM3, RPL37, CARD9, KIF4B, HES2, RAB6B, SPRING1, MAP6, CRTAC1, HACL1, MOV10L1, JPT2, DNAH10, SUOX, ISL2, COPS6, EGFL6, ZSWIM6, CA5B, NWD2, EIF4EBP2, MB21D2, CSTF2T, PSMD2, RPL5, HIF1AN, NEUROD1, ABCD1, RPL23, CKMT1A, CTNNA2, MCF2L, SYT6, SH3KBP1, CALN1, RPS27, ADAM28, CDC42, TMEM243, NEDD4, FAM107A, MYO7A, COL9A2, RELL1, ADD2, SLC38A1, DECR1, GON4L, APOLD1, PKD2L1, PLOD2, RPS12, SIRT3, DNAH11, DDX24, NGFR, C5, VGF, PARD6G, KPNA2, INPP5B, PRKAG1, NLK, KHDRBS3, TPT1, SLC38A2, NRSN1, HSPA9, MID2, CIPC, SF3B3, SKIC2, LAMA4, SRPK2, INA, CRK, SERPINI1, DIRAS3, ATF4, SEPHS1, GVQW3, EPS15, KLHDC7B, NOP16, PCDHB8, NFE2L3, HM13, MBNL3, COA3, KIF27, MLLT11, FBLIM1, TTC17, ISOC2, MYO5A, ZFHX4, CHRNB1, GPR137B, IST1, DDX5, TRIM2, DESI2, FAM53C, KCTD18, NIPAL4, ZRANB3
Column: NIHMS1537448-supplement-SI_dataset_1.xlsx-Additive_Model-FDR10-ensembl
Caption: conducted RNA-seq of 21-day NGN2-excitatory neurons with SNAP91 and TSNARE1 CRISPRa/i (Supplementary Fig. 3A–D, **Supplementary Dataset 1**)

Paper: PMC6778520 (part 19 of 22)
